Source: Rummagene, which extracts columns of genes from supplementary tables. Genes are given as human symbols even where the study used another organism, and not in the table's order.

Genes (684): ACAN, ACE2, ACP5, ACTA2, ACY1, ADA, ADA2, ADAM15, ADAM23, ADAMTS13, ADAMTS16, ADGRE2, ADGRE5, ADGRG2, ADH4, AGER, AGRN, AGRP, AGXT, AHCY, AK1, AKR1C4, ALCAM, ALDH3A1, AMBN, AMN, AMY2A, AMY2B, ANG, ANGPT1, ANGPTL1, ANGPTL2, ANGPTL3, ANGPTL4, ANPEP, ANXA11, ANXA4, AOC3, APLP1, APOM, ARHGEF12, ART3, ATP5IF1, AXIN1, AXL, AZU1, B4GALT1, BACH1, BAG6, BANK1, BCL2L11, BCR, BID, BLMH, BMP6, BOC, BPIFB1, BSG, BTN2A1, BTN3A2, C1QA, C1QTNF1, C2, CA1, CA13, CA3, CA4, CA5A, CANT1, CASP2, CASP3, CBLIF, CCDC80, CCL11, CCL13, CCL14, CCL15, CCL16, CCL17, CCL18, CCL20, CCL21, CCL22, CCL23, CCL24, CCL25, CCL26, CCL27, CCL28, CCL3, CCL4, CCL5, CCL7, CCN2, CCN3, CD14, CD160, CD163, CD200, CD200R1, CD209, CD22, CD244, CD276, CD2AP, CD4, CD40, CD40LG, CD46, CD48, CD55, CD58, CD59, CD6, CD69, CD70, CD79B, CD83, CD84, CD93, CDH1, CDH17, CDH2, CDH5, CDH6, CDHR5, CDON, CDSN, CEACAM21, CEACAM8, CEBPB, CELA3A, CEP43, CES1, CGREF1, CHI3L1, CHIT1, CHL1, CHRDL1, CHRDL2, CKAP4, CLC, CLEC1A, CLEC4A, CLEC4C, CLEC4D, CLEC4G, CLEC5A, CLEC7A, CLIP2, CLSTN2, CLTA, CLUL1, CNDP1, CNPY2, CNST, CNTN1, CNTNAP2, COL18A1, COL1A1, COL4A1, COL6A3, COL9A1, COLEC12, COMP, COMT, CORO1A, CPA1, CPB1, CR2, CRELD2, CRHBP, CRHR1, CRIM1, CRKL, CRLF1, CRTAC1, CRX, CSF1, CSF3, CST3, CST6, CST7, CSTB, CTRC, CTSB, CTSC, CTSD, CTSH, CTSL, CTSO, CTSZ, CXADR, CXCL1, CXCL10, CXCL12, CXCL14, CXCL16, CXCL17, CXCL3, CXCL5, CXCL6, CXCL8, CXCL9, DAG1, DAPP1, DBNL, DCN, DCTPP1, DDC, DECR1, DFFA, DIABLO, DKK3, DLK1, DNAJA2, DNAJB8, DNER, DNPH1, DOK2, DPP10, DPP4, DPP7, DPT, EDAR, EDIL3, EFEMP1, EGF, EGFR, EGLN1, EIF4EBP1, EIF4G1, ENAH, ENG, ENPP2, ENPP5, ENPP7, ENTPD5, ENTPD6, EPCAM, EPHA1, EPHB4, EPHX2, EPO, ERBB3, ESAM, ESM1, F2R, F7, F9, FABP1, FABP2, FABP4, FABP6, FABP9, FADD, FAM3C, FAP, FAS, FASLG, FBP1, FCAR, FCGR2A, FCGR3B, FCN2, FCRL1, FCRL2, FCRL3, FCRL6, FETUB, FGF19, FGF5, FIS1, FLT3LG, FOXO1, FST, FSTL3, FUCA1, GAL, GALNT3, GAS6, GDF15, GDF2, GGH, GH1, GHRL, GLO1, GLOD4, GLRX, GMPR, GOPC, GP1BA, GP2, GPNMB, GPR37, GRAP2, GRK5, GSTA1, GUSB, GYS1, GZMA, GZMB, GZMH, HCLS1, HEXIM1, HGF, HLA-DRA, HLA-E, HMOX1, HNRNPK, HPCAL1, HSD11B1, HSPA1A, HSPB1, HSPG2, HYAL1, HYOU1, ICA1, ICAM1, ICAM2, ICAM3, ICAM4, ICAM5, IDS, IFNG, IFNGR1, IFNLR1, IGFBP1, IGFBP2, IGFBP3, IGFBP6, IGFBP7, IGFBPL1, IGSF8, IKBKG, IL10, IL10RA, IL10RB, IL12B, IL12RB1, IL13, IL15, IL15RA, IL16, IL17A, IL17C, IL17D, IL17F, IL17RB, IL18, IL18BP, IL18R1, IL19, IL1B, IL1R2, IL1RN, IL20RA, IL22RA1, IL2RA, IL32, IL33, IL33R, IL36R, IL3RA, IL4R, IL5RA, IL6, IL6R, IL6ST, IL7, IRAG2, IRAK1, IRAK4, ISM1, ITGA11, ITGA6, ITGB1, ITGB1BP2, ITGB2, ITGB6, ITIH3, ITM2A, JCHAIN, JUN, KIT, KITLG, KLRB1, KLRD1, KRT19, KYAT1, KYNU, LACTB2, LAIR1, LAMA4, LAMP3, LAP3, LAT, LBP, LCN2, LDLR, LEP, LEPR, LGALS1, LGALS3, LGALS4, LGALS9, LGMN, LHPP, LIFR, LILRA5, LILRB1, LILRB2, LILRB4, LILRB5, LPL, LRP11, LRRN1, LSP1, LTA, LTBP2, LTBR, LY6D, LY75, LY9, MANF, MAP2K6, MAPK9, MARCO, MATN2, MB, MCAM, MCFD2, MEGF10, MEGF9, MEP1B, MEPE, MERTK, MET, METAP1D, MFAP3, MFAP5, MGLL, MGMT, MILR1, MLN, MMP1, MMP10, MMP7, MNDA, MPHOSPH8, MPIG6B, MSMB, MSTN, MVK, MYO9B, MZB1, NADK, NBN, NCAM1, NCF2, NCK2, NCR1, NECTIN2, NELL2, NFASC, NFATC1, NFATC3, NID1, NME3, NOTCH1, NOTCH3, NPDC1, NPPC, NPTXR, NRCAM, NRP1, NT5C3A, NTF3, NTRK2, NUB1, NUDC, OLR1, OMD, OSCAR, OSM, OSMR, PADI2, PAG1, PAM, PAPPA, PARP1, PCDH1, PCDH17, PCOLCE, PCSK9, PDCD6, PDGFA, PDGFB, PDGFRA, PDGFRB, PDLIM7, PEAR1, PGF, PGLYRP1, PI3, PIK3AP1, PILRB, PKLR, PLA2G1B, PLA2G2A, PLA2G4A, PLAT, PLAUR, PLIN3, PLPBP, PLTP, PLXNA4, PLXNB2, PLXNB3, PM20D1, PNLIPRP2, PON2, PON3, PPIB, PPP1R2, PPP1R9B, PRCP, PRDX3, PRDX5, PRELP, PRKAB1, PRKAR1A, PROC, PROK1, PRSS2, PRSS27, PRSS8, PRTN3, PSIP1, PSMG3, PSPN, PTGDS, PTH1R, PTN, PTPN6, PTPRF, PTPRM, PTPRS, PTX3, QDPR, QPCT, RAB37, RAB6A, RABGAP1L, RARRES2, RCOR1, REG1A, REG1B, REG3A, REG4, REN, RETN, RNASE3, RNASET2, ROBO1, ROR1, S100A11, S100P, SAMD9L, SCARF1, SCG3, SCGB1A1, SCGB3A2, SCGN, SCRN1, SDC1, SDC4, SELE, SELP, SELPLG, SEMA3F, SEMA7A, SERPINA11, SERPINA12, SERPINB8, SERPINE1, SFTPD, SH2D1A, SHMT1, SIGLEC1, SIGLEC10, SIGLEC7, SIRPA, SIRPB1, SIT1, SKAP2, SLAMF1, SLAMF7, SLC39A5, SLITRK6, SMOC2, SMPDL3A, SNAP23, SNX9, SOD1, SORT1, SOST, SPARCL1, SPINK4, SPINT2, SPON1, SPON2, SPP1, SPRY2, SSC4D, SSC5D, ST6GAL1, STK11, STK4, STX8, SULT2A1, SUSD1, TANK, TBC1D5, TCN2, TFF2, TFF3, TFPI, TFRC, TGFA, TGFB1, TGFBI, TGFBR3, TGM2, THBD, THBS4, THOP1, THPO, TIA1, TIE1, TIMD4, TIMP1, TIMP3, TINAGL1, TLR3, TNC, TNF, TNFRSF10C, TNFRSF11A, TNFRSF11B, TNFRSF13B, TNFRSF13C, TNFRSF14, TNFRSF4, TNFSF10, TNFSF11, TNFSF12, TNFSF13, TNFSF13B, TPP1, TPSAB1, TRAF2, TREM2, TRIM21, TRIM5, TSHB, TSPAN1, TYMP, TYRO3, UMOD, USP8, VAMP5, VASN, VCAM1, VEGFA, VEGFD, VSIR, VSTM2L, VWF, WASF1, WFIKKN2, WNT9A, XG, ZBTB17
Column: 12933_2026_3286_MOESM2_ESM.xlsx-4A-gene_symbol; 12933_2026_3286_MOESM2_ESM.xlsx-5A-gene_symbol; 12933_2026_3286_MOESM2_ESM.xlsx-S1A-gene_symbol; 12933_2026_3286_MOESM2_ESM.xlsx-S2A-gene_symbol

Paper: PMC13651112
